Gene lists read by software from the paper's tables and supplementary files (Rummagene). Names were converted to human gene symbols, whatever the organism studied; row order is not kept.

Genes (41): ARHGAP9, RGMA, PDPN, TMEM186, PRKCE, CSRP2, NT5C3B, ZNF551, SKIC2, ALDH7A1, PIGV, DMRTC1, SMARCA1, COPS2, NOC3L, PABPC3, CH25H, TSLP, FHL3, CEP63, FAT2, CERS2, LEF1, CKMT2, FAHD2B, SCG3, SLC1A4, PAQR6, COQ5, ZNF18, MRI1, LRRC2, TPRG1, LMF2, MBLAC2, ABCB9, TARS2, CDIP1, NCKAP5, UTY, D2HGDH
Column: 41392_2023_1511_MOESM2_ESM.xlsx-E6b_Regulatory_unit_top_genes-Unnamed_1333
Caption: to various clusters using well-established sets of marker genes (Fig. 3c and Supplementary Data **1**)  Supplementary Data 1

Genes (41): GPANK1, HP, ACSM6, HTN3, DSCC1, CFI, DCAF15, TRMO, MTO1, DUS2, ADGRL1, ACOX2, DDX39B, CD200R1L, PDK1, AQP10, ERCC2, BBS9, ARL17A, SCARA5, FAT4, WDR3, EFCAB7, VSTM4, RHEBL1, TTC36, KCNK2, PIP, TUBA4A, ABCA9, HSPB9, FOLH1, TCP10L, XTBD1, PRCP, TMEM201, TAMALIN, GJB1, CPXM2, ZNF862, VPS50
Column: 41392_2023_1511_MOESM2_ESM.xlsx-E6b_Regulatory_unit_top_genes-Unnamed_1334
Caption: to various clusters using well-established sets of marker genes (Fig. 3c and Supplementary Data **1**)  Supplementary Data 1

Genes (44): ARHGAP19, KHDC1L, TAF1A, WDR89, TRIM5, DTNBP1, ABR, SLC35E1, SATB2, PRB1, EPB42, DAGLA, FPGT, BPIFB2, ZNF286A, LIMD1, SPC24, CDK8, KDM4C, ZNF322, NSMF, MMP1, COMTD1, SHQ1, CEP76, SETD1A, ZNF860, H1-1, ATP4B, INPP4B, ZHX3, PXK, CAPN13, ZBTB45, MAPK8IP2, KLHL22, ZSCAN29, AMACR, EEF2KMT, L2HGDH, LSS, FCHSD1, SCAI, TMEM9
Column: 41392_2023_1511_MOESM2_ESM.xlsx-E6b_Regulatory_unit_top_genes-Unnamed_1335
Caption: to various clusters using well-established sets of marker genes (Fig. 3c and Supplementary Data **1**)  Supplementary Data 1

Genes (31): MED27, SCUBE1, SNIP1, KIF7, CHEK2, CIMIP2A, PRDM15, PLPP6, DPYSL5, KIF18B, AASDH, ZNF717, FNDC10, CNTROB, NANOS3, H2AC16, ZNF547, WBP2NL, DMBX1, TRIM73, XPO5, CCDC169, SLC30A4, ZNG1B, TBCK, PTPN4, TRMU, PPIAL4G, PNKP, ZNF689, FILIP1L
Column: 41392_2023_1511_MOESM2_ESM.xlsx-E6b_Regulatory_unit_top_genes-Unnamed_1336
Caption: to various clusters using well-established sets of marker genes (Fig. 3c and Supplementary Data **1**)  Supplementary Data 1

Genes (43): THAP11, SMARCD3, TDRD6, VWA8, DUSP26, TAF1B, FAH, F2RL2, SEC23A, DDX54, PHYHIP, NEU4, DNMT3A, CXCR3, CHI3L2, WDR43, STC1, ZCCHC8, PGAP1, C1QTNF7, CPNE9, BHLHE41, EGR2, IRX2, BRICD5, C16orf89, VAV3, ZMYM4, RETN, ZNF154, SLC38A11, LRRC40, MFHAS1, CD2, FAM110B, COMTD1, LRP8, LIMS2, RND1, SBSPON, PWP2, PRDM11, SRPX
Column: 41392_2023_1511_MOESM2_ESM.xlsx-E6b_Regulatory_unit_top_genes-Unnamed_1337
Caption: to various clusters using well-established sets of marker genes (Fig. 3c and Supplementary Data **1**)  Supplementary Data 1

Genes (38): KTI12, FMO2, CAMKMT, SAMTOR, SPAG5, TERF2, NOXO1, CCM2, PPP1R9A, PRRT1, VPS50, RTCA, TGIF2, ZNF530, TTC27, ENC1, MDGA1, SLC71A1, PPP1R3F, PPP2R5D, RPE, ARHGEF17, CCR7, CHST10, SCRN1, KANK1, RBP1, APMAP, RGS7BP, ZNF345, STRC, LINS1, IGHMBP2, PIGV, PLEKHG1, HHATL, AOAH, FER
Column: 41392_2023_1511_MOESM2_ESM.xlsx-E6b_Regulatory_unit_top_genes-Unnamed_1338
Caption: to various clusters using well-established sets of marker genes (Fig. 3c and Supplementary Data **1**)  Supplementary Data 1

Genes (39): DUSP12, NPTXR, CLU, ATP12A, RASSF9, NPM2, ITGA2, ZNF517, NAB1, FTHL17, ESS2, CLCA4, ZNF331, GABPB1, ZNF852, P2RX7, FITM2, LRRC75B, TMEM143, SMC1A, GPR183, BCL10, KLC3, ADGRG2, CST6, LMNTD1, RLF, SPTSSB, ZNF85, IL19, TMEM198, SLC6A15, INTS9, ZNF594, GOLGA6L9, ATF7IP, NRG2, IL27, ZMYM1
Column: 41392_2023_1511_MOESM2_ESM.xlsx-E6b_Regulatory_unit_top_genes-Unnamed_1339
Caption: to various clusters using well-established sets of marker genes (Fig. 3c and Supplementary Data **1**)  Supplementary Data 1

Genes (38): EHD3, DENND4B, ANKMY2, ZNF28, ZNF133, INPPL1, VAMP4, PRSS16, MNT, KCTD13, CGN, LASP1NB, LMO1, AP3M1, DCUN1D2, GRIN1, C1orf159, BCAT1, LMBRD2, LIF, ERLIN2, ZBTB17, CNNM3, ANKRD6, TMEM79, POLR3D, RIPOR3, FBXL6, GHDC, ARHGAP24, CABLES1, WWC2, SLC67A2, RNF223, INO80B, FXR2, GRHL3, ATAD3C
Column: 41392_2023_1511_MOESM2_ESM.xlsx-E6b_Regulatory_unit_top_genes-Unnamed_1340
Caption: to various clusters using well-established sets of marker genes (Fig. 3c and Supplementary Data **1**)  Supplementary Data 1

Genes (39): ARL10, CFAP61, ZFP3, KAT2A, CDK12, PUM3, ZSCAN30, SOX4, STC1, GTF2H2, PTPN12, GDA, FBXO5, MASP2, SLC6A16, ARB2A, NREP, USP9Y, HPX, ZNF169, PDGFA, ASCL2, RPS17, LYPD1, DAB1, NUB1, DPH2, MSI1, ZNF124, KCNJ1, PDE6B, TRIM73, ADA, NAT9, STK17A, CD1C, SCN9A, FAHD1, ARHGAP42
Column: 41392_2023_1511_MOESM2_ESM.xlsx-E6b_Regulatory_unit_top_genes-Unnamed_1341
Caption: to various clusters using well-established sets of marker genes (Fig. 3c and Supplementary Data **1**)  Supplementary Data 1

Genes (46): ADGRL2, RSL1D1, HOXA4, NOTCH4, TMEM39B, SPRY1, NLN, ZNF22, TMEM270, LRWD1, NUCB2, PTPMT1, IKBIP, CIRBP, PTGDR, GRAMD1A, C1QTNF7, ITPRIPL1, EIF2A, HYLS1, PIERCE2, TMOD2, DST, ANKRD29, EML6, PFKM, HEY2, RIBC2, SLC25A14, RLN2, ANKH, NTF4, SERPINB10, NPIPA1, LAMA3, RHOC, GPR155, ZFP36L2, ARHGEF15, CYTH2, LMO2, NREP, ZDHHC11, MSC, EID2B, METTL6
Column: 41392_2023_1511_MOESM2_ESM.xlsx-E6b_Regulatory_unit_top_genes-Unnamed_1342
Caption: to various clusters using well-established sets of marker genes (Fig. 3c and Supplementary Data **1**)  Supplementary Data 1

Genes (42): CMIP, MFSD2A, SIX4, PPP1R10, PALLD, LRRC69, ZNF746, ELMO3, ZNF214, RIC1, ZHX2, BTRC, SGMS1, ZFC3H1, TRPC6, UTY, JAK2, OAS1, SFXN2, MAP3K7CL, PSMC3IP, CES3, MEGF8, TMPRSS7, GPHA2, TBC1D25, SLC19A1, CEP192, ATP6V0A2, MEGF9, HS1BP3, SNAPC4, SUFU, ZNF550, IFFO2, PRKAG3, TP53INP1, TNFSF13B, ELK3, CYP24A1, TBC1D8, ZNF496
Column: 41392_2023_1511_MOESM2_ESM.xlsx-E6b_Regulatory_unit_top_genes-Unnamed_1343
Caption: to various clusters using well-established sets of marker genes (Fig. 3c and Supplementary Data **1**)  Supplementary Data 1

Genes (45): EDN1, S100A2, QRSL1, UNG, ZNF417, ARTN, NECTIN3, S100A14, TRIT1, RAB38, POLR3H, TASOR2, FOSL1, HAS3, GADD45A, RNF8, SERPINB2, PLK1, ZNF329, RALGAPB, CLMB, MYPOP, MZT1, YKT6, NUP85, AMOT, ENOPH1, FAM110D, POU5F2, TENT2, RFC4, MYBL2, CYREN, UBE2S, SENP3, CCL18, TTC27, PHF5A, LAD1, ABTB3, RHOD, TFAP2A, TARBP2, CIAPIN1, CD36
Column: 41392_2023_1511_MOESM2_ESM.xlsx-E6b_Regulatory_unit_top_genes-Unnamed_1344
Caption: to various clusters using well-established sets of marker genes (Fig. 3c and Supplementary Data **1**)  Supplementary Data 1

Genes (35): SPINK6, ZBTB5, VASN, ENOPH1, GMEB2, ZBTB22, BCL2L14, TACR2, KLHDC7B, PRUNE1, ELMOD2, CUL1, NCMAP, NOTCH3, CPT1B, CLUL1, MMP25, MSANTD4, RNF17, TBC1D24, ERVW-1, KSR1, MT1G, ZNF275, ZNF705G, C4BPB, PCP4L1, ZNF280B, FBXL7, SEC23A, ACSS3, GABPB2, SRRM3, CDKL3, PRB1
Column: 41392_2023_1511_MOESM2_ESM.xlsx-E6b_Regulatory_unit_top_genes-Unnamed_1345
Caption: to various clusters using well-established sets of marker genes (Fig. 3c and Supplementary Data **1**)  Supplementary Data 1

Genes (43): CNIH1, BCKDHB, GIMAP2, AZI2, PDE6G, NCBP3, DTL, MIOS, CD40LG, INTS12, FKBP11, VPREB3, AIM2, TMEM176A, CTSW, TNFRSF13B, SLC35G2, PTPN20, IL10RA, RASGRP3, SERPINB4, MS4A1, BMP2K, TLR8, ITGAL, IFFO1, GNLY, ANKRD27, ARFIP1, PIM2, SLC46A1, CD302, FGL2, CD79B, GINS4, FHL3, ADAT3, MTREX, GAS2L1, SNUPN, GPR84, P2RY13, SIAE
Column: 41392_2023_1511_MOESM2_ESM.xlsx-E6b_Regulatory_unit_top_genes-Unnamed_1346
Caption: to various clusters using well-established sets of marker genes (Fig. 3c and Supplementary Data **1**)  Supplementary Data 1

Genes (47): SCARF2, FHOD3, SYNE1, CFAP157, PROS1, CFAP276, MS4A8, SEC14L4, PTPRN2, NDNF, ASTN2, C6, CETN2, CDHR4, C14orf132, FLACC1, FABP6, NT5DC3, FXYD1, DYDC2, CERS4, CFAP57, POU2AF1, ZW10, ANAPC4, ANKRD18A, METRN, SAXO4, SLC22A16, HSPA12A, NRXN3, KLHL32, CORO2B, SMARCD3, STOML3, MDH1B, ARMH1, OSBPL6, DYNLRB2, PDLIM4, JAG2, DSCAML1, AGR3, ZNF497, ECRG4, SH3RF3, ARX
Column: 41392_2023_1511_MOESM2_ESM.xlsx-E6b_Regulatory_unit_top_genes-Unnamed_1347
Caption: to various clusters using well-established sets of marker genes (Fig. 3c and Supplementary Data **1**)  Supplementary Data 1

Genes (47): IFFO1, FBXL16, NRXN1, MPI, GALR2, PROX1, IGSF8, GAL3ST1, CIDEB, SCN3A, DYRK1B, FMO1, DUSP16, SCG5, FOXA2, LINGO2, KRT16, NR0B1, SLC2A9, COL7A1, PEX5L, CNTNAP2, QPCT, LRP4, TLE6, APLP1, CCKBR, NFASC, PDE3B, ADCY1, MYO1A, RIMBP2, CCDC174, RUBCNL, VTN, NPTX1, SNAP25, ZNF668, FBXW7, SCAMP5, ACSM3, TKT, TRMT11, VWA5B2, CFD, KRT31, BEX1
Column: 41392_2023_1511_MOESM2_ESM.xlsx-E6b_Regulatory_unit_top_genes-Unnamed_1348
Caption: to various clusters using well-established sets of marker genes (Fig. 3c and Supplementary Data **1**)  Supplementary Data 1

Genes (33): SENP1, MUS81, ICOSLG, KIF18A, SEMA4G, TBC1D8B, AAR2, CCDC117, OTUD6B, PCK2, ZNF717, CYP4F11, RMI1, SLC44A3, ZSCAN20, UBAP1L, PORCN, ZKSCAN5, DHDDS, GTF2H1, SLC8A1, ZNF763, PIP5KL1, BMF, ZNF583, GTPBP2, RIPOR3, ZIK1, GHDC, ZNF600, KLF12, B3GAT1, TCAF2
Column: 41392_2023_1511_MOESM2_ESM.xlsx-E6b_Regulatory_unit_top_genes-Unnamed_1349
Caption: to various clusters using well-established sets of marker genes (Fig. 3c and Supplementary Data **1**)  Supplementary Data 1

Genes (33): TOR3A, TMEM213, HPDL, WWC2, LRP5, RFC1, FAM78B, BEND5, TNFRSF13C, TIGIT, RNF150, ZNF583, IL37, CDC42EP1, MAST1, UBE2D4, SUSD3, HSD11B2, RASAL1, TAMM41, KIT, ZNF394, SLC9A2, TLCD5, PYGB, FAM120C, C1orf174, HOXB3, PHYH, MAMSTR, ATOH8, CD5, FBXO5
Column: 41392_2023_1511_MOESM2_ESM.xlsx-E6b_Regulatory_unit_top_genes-Unnamed_1350
Caption: to various clusters using well-established sets of marker genes (Fig. 3c and Supplementary Data **1**)  Supplementary Data 1

Genes (39): DES, LXN, BYSL, ERRFI1, FBXO6, HSPA1L, TUBB2A, CXCL8, PRRG2, AATF, TNF, KAT5, FKBP4, IVNS1ABP, TMTC4, ZNF548, ZNF574, TNFSF14, GPR75-ASB3, ACTG2, MUL1, NAF1, GATA3, ACSL6, HSPA1A, XRRA1, LHFPL7, HSPA8, GADD45A, DNAJB1, SCG3, CPE, ADAMTS9, UBB, MEOX1, RERGL, UBC, HMGCS2, ANXA1
Column: 41392_2023_1511_MOESM2_ESM.xlsx-E6b_Regulatory_unit_top_genes-Unnamed_1351
Caption: to various clusters using well-established sets of marker genes (Fig. 3c and Supplementary Data **1**)  Supplementary Data 1

Genes (32): ZNF793, TBC1D19, ZNF205, BLTP3B, STAC, DNTTIP2, PRDM11, PROC, DES, AP4M1, SOD3, DCPH1, NUFIP1, ACTG2, ZSCAN21, GTF2IRD2B, DHRS11, ST18, RNF25, MDC1, PTCD3, RBM43, SAMD13, SPIRE2, BBS1, VPS18, RPUSD1, POLR3D, CYP51A1, CEACAM8, SH3BGR, PHAX
Column: 41392_2023_1511_MOESM2_ESM.xlsx-E6b_Regulatory_unit_top_genes-Unnamed_1352
Caption: to various clusters using well-established sets of marker genes (Fig. 3c and Supplementary Data **1**)  Supplementary Data 1

Genes (40): CD226, RSAD2, MSLN, TNFRSF17, GNG5B, HOXB8, CRADD, ELOVL7, SRC, NFIL3, RP2, NOD2, TTC38, NRBP2, N4BP2L1, PIK3AP1, JAKMIP2, SOS2, PAX8, NT5C3A, SPOCD1, NLRX1, FSTL3, GTSF1, PDCD1LG2, CPM, CD14, SLC28A3, ATL1, FTCDNL1, ZBTB10, SLC2A3, RGCC, RNASE4, GTPBP2, ZBED8, ISG15, C1orf54, ZBTB16, S100A12
Column: 41392_2023_1511_MOESM2_ESM.xlsx-E6b_Regulatory_unit_top_genes-Unnamed_1353
Caption: to various clusters using well-established sets of marker genes (Fig. 3c and Supplementary Data **1**)  Supplementary Data 1

Genes (43): KCNG1, ZNF449, EIF2B3, ANGPT1, ORC3, TRIM40, ANOS1, CCDC77, ZNF721, ABCC9, ZNF112, EHD2, ZNF550, NRL, KHDRBS3, SYCE3, TMEM108, APOBEC3G, NFATC1, ZNG1B, DST, EDAR, CLK3, FAXDC2, PPP1R8, TCEAL2, IL9R, DACT2, KRT17, ZMYM5, CEACAM19, SLAIN1, COL7A1, GNPDA2, TVP23C, FITM1, NELFCD, ZNF829, BET1, SHMT2, RNF6, HRH1, AFAP1L2
Column: 41392_2023_1511_MOESM2_ESM.xlsx-E6b_Regulatory_unit_top_genes-Unnamed_1354
Caption: to various clusters using well-established sets of marker genes (Fig. 3c and Supplementary Data **1**)  Supplementary Data 1

Genes (41): CBLL1, KCNA3, SLC16A5, RHOBTB1, SH3BP5L, CXCL6, TBC1D10C, ZNF618, MINDY4, NLRX1, CD1E, TTC34, ENOX1, DDIAS, DDX59, C19orf44, PLPPR3, ASB11, TNNI3, NPAS3, RAB33A, ZNF862, FRZB, HACL1, KPNA7, STIMATE, CARF, ARHGEF4, DZANK1, TOE1, DSCAML1, ABCD2, TULP3, POFUT2, MYO3A, TNXB, MED12, MC1R, STXBP1, SLC7A6, CTSG
Column: 41392_2023_1511_MOESM2_ESM.xlsx-E6b_Regulatory_unit_top_genes-Unnamed_1355
Caption: to various clusters using well-established sets of marker genes (Fig. 3c and Supplementary Data **1**)  Supplementary Data 1

Genes (40): VPS51, KPNA5, RNF43, KLC4, SIX4, TIPE3, FAM149A, PIP4P2, ANKRD65, SCLY, RASSF9, PELO, THAP6, GPAM, SIX1, ADPRHL1, TEF, TSPYL5, RAB26, PLAG1, SPON2, PDK2, BMPR1A, ATXN7L3B, TSPAN2, DIS3, DNAJB2, KIF22, SPRY2, CLSTN1, SERTAD4, TMEM98, SOX2, MORN1, CCZ1B, TIMP1, PGRMC1, EHF, ZNF462, ERGIC3
Column: 41392_2023_1511_MOESM2_ESM.xlsx-E6b_Regulatory_unit_top_genes-Unnamed_1356
Caption: to various clusters using well-established sets of marker genes (Fig. 3c and Supplementary Data **1**)  Supplementary Data 1

Genes (43): DCPH1, FNIP2, USP32, TLE3, LY9, CEACAM21, ZDHHC17, HNRNPH1, IRF5, INPP5K, SLC40A1, CD302, PPM1F, DOCK10, JAM3, SMYD4, TINCR, PDGFD, MT1F, CLEC4A, DUSP19, GPX3, TMEM43, MARCKS, C8A, PDE8B, OSGEPL1, NMUR1, DNAJC5B, TMEM234, SLC7A7, RBFOX3, H2AC17, TRAT1, CTNNB1, CCL2, LDHD, RASAL2, CC2D1B, PNO1, RAI14, P4HA1, PVALB
Column: 41392_2023_1511_MOESM2_ESM.xlsx-E6b_Regulatory_unit_top_genes-Unnamed_1357
Caption: to various clusters using well-established sets of marker genes (Fig. 3c and Supplementary Data **1**)  Supplementary Data 1

Genes (41): ZNF839, HOXB3, EYA3, CNOT9, BCDIN3D, ABCG2, KLHL15, GIGYF1, SAR1A, ZNF486, ERMARD, INSR, PER2, KLHL5, LARP4, POMZP3, ITM2C, ACSS3, SACM1L, ZFR2, LANCL3, HNRNPH1, CDC42, NUDT19, ALG11, B4GALT1, GDA, C1orf56, RBL1, PTPRS, POLA1, ACADSB, IL1RAP, TSPYL1, ATG7, ANKRD53, CHP1, WDR6, CTNNB1, CD1D, TASL
Column: 41392_2023_1511_MOESM2_ESM.xlsx-E6b_Regulatory_unit_top_genes-Unnamed_1358
Caption: to various clusters using well-established sets of marker genes (Fig. 3c and Supplementary Data **1**)  Supplementary Data 1

Genes (35): OSMR, PIP5K1C, PPM1D, SDF4, TMEM88, ASB6, ATAD3C, DSC2, TM9SF1, TMEM222, PLEKHG2, HMBS, LAMB3, IRF7, FOLR3, UBAP1, MBLAC1, AMN1, ITPKC, BCAT1, NRARP, EFNA3, NECTIN2, OAS1, ATXN7L3, SLC13A4, INPP5A, RIPOR3, PARM1, CCDC9, EFNA1, NLRC4, GSK3A, VWA1, GLI2
Column: 41392_2023_1511_MOESM2_ESM.xlsx-E6b_Regulatory_unit_top_genes-Unnamed_1359
Caption: to various clusters using well-established sets of marker genes (Fig. 3c and Supplementary Data **1**)  Supplementary Data 1

Genes (47): PIK3CB, MRI1, INSIG2, EPB41, ATP2A2, PIGK, RBL2, TNFRSF11B, FAXC, SERPINI2, ETNK1, VCPIP1, RP2, RBM33, XPO1, PRPF3, CD27, GDPD1, RNF216, IL16, NCKAP5L, DEFB1, ZNF358, C9orf40, SPAST, MINDY3, EXT2, MED13, DEPP1, ZDHHC9, USP31, BLTP1, KAT2B, SNX4, PTEN, UTP25, FTSJ3, GJB2, FAM120B, MOGS, INSM1, KRT6B, SH3BP4, SPRR1A, PRKCI, ASB13, FAM149A
Column: 41392_2023_1511_MOESM2_ESM.xlsx-E6b_Regulatory_unit_top_genes-Unnamed_1360
Caption: to various clusters using well-established sets of marker genes (Fig. 3c and Supplementary Data **1**)  Supplementary Data 1

Genes (39): ST6GAL2, MTTP, VXN, NDUFAF4, HSPA12A, HP, TMEM233, PRKG1, EIF3D, PLA1A, ASF1B, SOX7, PPP4R4, PQBP1, WFS1, SLC6A15, RBP7, DHRS13, SCGB3A2, NDUFA12, GREM2, CDH26, CLEC4D, ENGASE, TMOD1, TFPI2, MEI1, SPAG4, ADH6, KRT13, HEY2, ECH1, DTNB, CCBE1, ODAD1, ARMCX4, CPXM2, LYLDT1, CBR1
Column: 41392_2023_1511_MOESM2_ESM.xlsx-E6b_Regulatory_unit_top_genes-Unnamed_1361
Caption: to various clusters using well-established sets of marker genes (Fig. 3c and Supplementary Data **1**)  Supplementary Data 1

Genes (45): RNASE4, TONSL, MLH3, STT3A, FDFT1, NCS1, USP31, RNF113A, ACBD6, CHST4, LAP3, VSIG8, TMEM175, BPIFB2, PCSK4, NARS2, TMEM131L, WARS1, FATE1, TOE1, PYHIN1, FXYD2, LIMS2, NUP85, FIGNL1, GBP2, PARD3B, RFESD, AVIL, SCGB2A1, TNC, CRYM, KAZALD1, MAD1L1, WDR70, IDO1, HGD, ARHGEF39, APOBEC3B, CKMT1B, GSTM3, LEO1, TF, HSD17B7, SPESP1
Column: 41392_2023_1511_MOESM2_ESM.xlsx-E6b_Regulatory_unit_top_genes-Unnamed_1362
Caption: to various clusters using well-established sets of marker genes (Fig. 3c and Supplementary Data **1**)  Supplementary Data 1

Genes (43): SLC35F6, NPC1, IL4I1, TFF1, SOCS1, EMP3, FXYD6, TMPRSS11D, FNIP2, XPOT, CCRL2, CD48, PRSS22, ABHD12, CYRIA, NINJ1, NFKBIA, NR4A3, NFKB1, UPP1, PAQR3, HAVCR2, ABCB5, MTHFD2, MAD1L1, ZFR2, FAM241A, ZNF267, VGLL3, ARSB, HOMER3, CST7, UCN, ZP3, STOML1, PLA2G7, RAP1GDS1, C10orf71, RIPK2, SDSL, CD83, POMZP3, PLOD3
Column: 41392_2023_1511_MOESM2_ESM.xlsx-E6b_Regulatory_unit_top_genes-Unnamed_1363
Caption: to various clusters using well-established sets of marker genes (Fig. 3c and Supplementary Data **1**)  Supplementary Data 1

Genes (43): TAF4, CEP76, GNG4, ZSCAN22, FAM222A, GPR153, RAPSN, NCKAP5L, GPT, BCAR3, SLC25A42, SNX4, CCDC152, VWA7, RNF224, RNF185, CDKN2AIP, MT1A, TIRAP, SEMA4G, XKR9, TBC1D12, FBXL19, SHISA6, LRRC20, TMEM210, TARBP1, SNX22, ARHGAP35, HRH4, PPP2R2D, TP53BP2, SNCG, ZNF175, UBIAD1, CASKIN2, GALM, ASXL1, TTYH3, CTIF, ZSWIM9, ZNF266, MAST3
Column: 41392_2023_1511_MOESM2_ESM.xlsx-E6b_Regulatory_unit_top_genes-Unnamed_1364
Caption: to various clusters using well-established sets of marker genes (Fig. 3c and Supplementary Data **1**)  Supplementary Data 1

Genes (41): PXDN, FRMD6, GOLT1A, ITGA6, ZNF841, LRP4, TNS4, PPAT, WNT3A, MACF1, ZW10, HAS3, MTERF3, TNFSF15, RASGRP1, RIC1, POLD3, FAT2, SOCS1, MUC7, DACH2, ATP2B4, KRT17, HNRNPA1L2, KCNN4, C14orf39, NFE2L3, PTN, SELL, TNC, MILR1, MT1E, PLEKHH3, SLC10A5, MFAP3L, PDP2, FGFR3, IMMP2L, TMEM234, GMPR, MPV17L
Column: 41392_2023_1511_MOESM2_ESM.xlsx-E6b_Regulatory_unit_top_genes-Unnamed_1365
Caption: to various clusters using well-established sets of marker genes (Fig. 3c and Supplementary Data **1**)  Supplementary Data 1

Genes (37): ETV7, RPA1, CABLES2, FIZ1, TMEM184C, ASIC1, ROBO2, SARM1, BARX2, ENDOD1, SFI1, RTL8C, TFCP2L1, TRMT44, MEIS1, AGPAT4, RNF14, FDCSP, LRIG3, DPEP1, HSD11B2, OAS3, CCNJ, LMNTD2, TMEM47, ESRRG, ZNF563, ZNF214, ACTG2, GTF3C5, MYEOV, CPXM1, MAPK7, RBM34, PXYLP1, CHAD, MUC12
Column: 41392_2023_1511_MOESM2_ESM.xlsx-E6b_Regulatory_unit_top_genes-Unnamed_1366
Caption: to various clusters using well-established sets of marker genes (Fig. 3c and Supplementary Data **1**)  Supplementary Data 1

Genes (35): IPO11, CYP26A1, ZNF251, KRT17, TTC9B, FRA10AC1, DORIP1, MCC, OMG, SNRNP25, ADGRG2, ACTR3C, TVP23B, ABCA12, MYL5, FAM149B1, SYNJ1, SAP30, INTS6, VNN2, NUP62CL, LY6K, FMO3, DDX28, MCM9, ZNF174, SLC13A4, ITFG2, AMBRA1, PIK3C2A, FCGR2B, CENPQ, ITGBL1, PECR, RAB20
Column: 41392_2023_1511_MOESM2_ESM.xlsx-E6b_Regulatory_unit_top_genes-Unnamed_1367
Caption: to various clusters using well-established sets of marker genes (Fig. 3c and Supplementary Data **1**)  Supplementary Data 1

Genes (37): LMNTD1, FCGR2B, IPMK, MACO1, CDCA7, CLEC4D, TRIM55, COL27A1, ZNF765, ZNF385A, C2orf76, ENPP3, SSH1, CDT1, TAF1B, EHHADH, MCAT, MCM2, ZNF705G, ZNF546, CXCL13, CPB1, SPRR1A, ZNF37A, ADAM19, NT5E, TK1, SV2A, TCIM, DLL3, NEDD4L, WNK4, SCN4B, NFXL1, CD300E, NFATC1, STX17
Column: 41392_2023_1511_MOESM2_ESM.xlsx-E6b_Regulatory_unit_top_genes-Unnamed_1368
Caption: to various clusters using well-established sets of marker genes (Fig. 3c and Supplementary Data **1**)  Supplementary Data 1

Genes (50): MAZ, DUS3L, USP1, PTTG1, EPHX3, RNF25, NASP, ERAL1, CCNB1, GNPDA1, GINS2, HELLS, PCLAF, MND1, RRM2, FANCM, RAMP1, CHEK1, RNASEH2A, TSACC, ALYREF, RFC5, SMC1A, TEDC2, TAF1A, CLSPN, ZNF367, DUT, C4orf46, CDT1, HLA-DQB2, ZGRF1, DEK, MCM7, PPAN, ORC6, DNMT1, CEP72, POLQ, NAP1L1, CDK2, FANCI, BRIP1, DHODH, SUPT16H, PCNA, GINS4, CCDC144A, PEX16, FOLR2
Column: 41392_2023_1511_MOESM2_ESM.xlsx-E6b_Regulatory_unit_top_genes-Unnamed_1369
Caption: to various clusters using well-established sets of marker genes (Fig. 3c and Supplementary Data **1**)  Supplementary Data 1

Genes (38): USP21, DOCK6, ATG4C, LPCAT3, ZNF334, TRUB1, ALDH18A1, WWOX, GNL3L, ATOH8, TLR5, NOP16, PISD, RNF187, BMPR1B, NLRP2, DMBT1, TNNC1, C14orf93, TBC1D25, MYO1B, TRMO, FBXO42, SESN3, ACSF3, ZNF69, CDO1, ECE2, NINJ2, EPM2A, NFS1, SLC50A1, ARHGAP42, PACSIN3, TIMM22, PRDM15, DNAJC9, TMEM234
Column: 41392_2023_1511_MOESM2_ESM.xlsx-E6b_Regulatory_unit_top_genes-Unnamed_1370
Caption: to various clusters using well-established sets of marker genes (Fig. 3c and Supplementary Data **1**)  Supplementary Data 1

Genes (39): PLEKHF1, ITGAX, ARHGEF4, MAP3K3, H3-5, P4HA3, EXOC8, LRRC75B, OVGP1, SLC25A2, FZD7, SARNP, SPPL3, COA7, DLX3, PISD, XTBD1, ZZZ3, HEY2, TMEM243, STRADB, DSEL, ZNF114, CHST1, ATOSB, UBE2D1, TIMM50, KCNJ1, CTH, HPR, PLAA, ZNF660, ZNF184, ZBED8, CABYR, SYNPO2L, MTERF2, EXOSC5, GLS
Column: 41392_2023_1511_MOESM2_ESM.xlsx-E6b_Regulatory_unit_top_genes-Unnamed_1371
Caption: to various clusters using well-established sets of marker genes (Fig. 3c and Supplementary Data **1**)  Supplementary Data 1

Genes (39): ZMAT3, DOLPP1, MT1A, RYR1, ZNF628, FBXW11, ZNF362, PPP1R37, ZNF512B, RFESD, ABCF2, ADAMTS2, MSTO1, HECW2, PABPN1L, KLRF1, ZNF550, SAMD11, GALNT13, MAB21L4, ADAD2, RERGL, ZNF843, ZNF227, CASTOR1, MAP3K21, PATZ1, PTCD1, TVP23C, MT1G, LEMD1, STEAP3, FGF2, IL36B, GRTP1, CRHBP, RGMA, CHST3, MON1A
Column: 41392_2023_1511_MOESM2_ESM.xlsx-E6b_Regulatory_unit_top_genes-Unnamed_1372
Caption: to various clusters using well-established sets of marker genes (Fig. 3c and Supplementary Data **1**)  Supplementary Data 1

Genes (40): SPRY3, HOXB4, MFAP5, SUMF1, OSR2, TMEM233, PGF, C6orf141, ZNF232, NTRK3, PRR16, RASGRP2, MANEA, FHL1, TSPAN18, SPON2, ACTA2, CD248, NAP1L2, HEPH, ZNF474, ABCC9, EFHD1, CEP72, HRH2, RERGL, ATP6V1G2, ALDH1L2, BICC1, CENPA, PRICKLE1, TMEM119, HOXA6, PLAC9, ADH1B, F10, ANGPTL1, PML, CAVIN3, PTCH2
Column: 41392_2023_1511_MOESM2_ESM.xlsx-E6b_Regulatory_unit_top_genes-Unnamed_1373
Caption: to various clusters using well-established sets of marker genes (Fig. 3c and Supplementary Data **1**)  Supplementary Data 1

Genes (39): PRMT6, BMX, FLACC1, ZNF408, PUM3, WDR17, TEX30, SLC25A52, ZNG1B, MT1F, CDC42EP2, VTA1, SLC27A1, LGALS4, ZNF692, CHI3L2, MGLL, L3MBTL4, ICE1, SIX5, SARS2, ALG6, AHNAK2, ZBTB24, CLSTN2, MMP1, PAQR6, SERPINB7, PLTP, CALCA, RRS1, ZNF789, LRATD2, PRSS53, KLHL12, SETDB2, RIBC2, ADGRE2, KRT8
Column: 41392_2023_1511_MOESM2_ESM.xlsx-E6b_Regulatory_unit_top_genes-Unnamed_1374
Caption: to various clusters using well-established sets of marker genes (Fig. 3c and Supplementary Data **1**)  Supplementary Data 1

Genes (45): ZDHHC14, CD300LF, RUMY1, BRCA1, PTPRC, C2, TCF19, CDK18, HFE, GIMAP2, PSIP1, DOCK8, BRCA2, BRIP1, PCM1, MYO1F, IGLL1, H1-3, HLTF, ZNG1E, CSF3R, H3C7, DGKG, FOLR2, ADGRV1, FAM111A, MTF2, NAP1L1, ATAD5, ICOS, SRBD1, PDCD10, SIGLEC11, NSD1, CCR2, BTBD8, MSANTD3, UPF2, ATAD2, ATM, RNASE6, MIS18BP1, TMPO, FOXM1, IQGAP3
Column: 41392_2023_1511_MOESM2_ESM.xlsx-E6b_Regulatory_unit_top_genes-Unnamed_1375
Caption: to various clusters using well-established sets of marker genes (Fig. 3c and Supplementary Data **1**)  Supplementary Data 1

Genes (43): NFYC, RRP9, PDE7B, VAV3, LAMB2, ABHD6, MIA2, SAPCD2, SETD1A, PIK3R2, DOCK1, ZNF174, IKBKG, TANGO6, NCAPH2, PLCB1, KLHL42, PTOV1, ZNF426, NCDN, DDX54, EPHA4, APCDD1, FASTKD1, BYSL, CNTNAP4, CYP26A1, SMARCAL1, FBXO22, ZNF18, ALG6, ZNF282, PAQR7, CUTC, AP2A1, CHN1, SERPINB13, C1orf53, NOL10, KANSL2, PRDM16, POLD1, ZNF577
Column: 41392_2023_1511_MOESM2_ESM.xlsx-E6b_Regulatory_unit_top_genes-Unnamed_1376
Caption: to various clusters using well-established sets of marker genes (Fig. 3c and Supplementary Data **1**)  Supplementary Data 1

Genes (40): SNX21, HS1BP3, DYSF, FBXL20, RASIP1, PPWD1, SLC35F2, ZNF559, MATN2, ZNF180, S1PR3, ROBO4, CRY2, RNFT2, ARMCX1, TIE1, LHX6, KLHL32, CXCL6, TRIM37, CSTF1, NFE2L3, ULBP3, DTX3, POFUT2, LAMC1, ITGA6, FAM241A, KCNN3, ZFC3H1, ZBTB18, ANKRD18A, CRISP2, LGALSL, CXCL8, CDH13, ZNF99, CFAP47, ZNF260, EPM2A
Column: 41392_2023_1511_MOESM2_ESM.xlsx-E6b_Regulatory_unit_top_genes-Unnamed_1377
Caption: to various clusters using well-established sets of marker genes (Fig. 3c and Supplementary Data **1**)  Supplementary Data 1

Genes (48): DNAJC25, BMX, MRO, OXNAD1, CCL2, SOCS1, CCL7, DCAF4, ACE, SERPINB10, PIP, NPC1, PCDHB14, MYO7B, GORAB, CCDC68, SNX11, HAS3, RAD51D, TBC1D30, BIRC7, SLC16A10, HBA1, CXCL2, SLC1A1, BPIFB2, SDF2L1, ADARB2, IFNGR2, HAMP, HOXB2, RARRES2, UTP23, EGFL6, NEK6, OAS3, ZFYVE9, XCL2, KCTD14, ARSB, MMEL1, ADGRG2, C2CD4B, FCGBP, LRIG2, NXPE2, MMP9, KDELR3
Column: 41392_2023_1511_MOESM2_ESM.xlsx-E6b_Regulatory_unit_top_genes-Unnamed_1378
Caption: to various clusters using well-established sets of marker genes (Fig. 3c and Supplementary Data **1**)  Supplementary Data 1

Genes (41): ARHGAP17, COL15A1, MAD2L1BP, ATAD3A, MYT1, FREM3, CYSLTR1, DCHS1, RBPJ, TACR1, GNMT, XPNPEP1, TMEM198, CCM2L, CUTC, ZNF621, CPA6, SPATA2, SLC6A9, PCDH20, ETV2, CXCL12, ZNF425, TATDN3, FDPS, RDH11, CSGALNACT1, ZNF445, PHYKPL, PTP4A3, PPP1R14D, ANKRD31, BICRAL, ARSL, TBXA2R, AAK1, FHIP2A, RRP7A, SLC16A14, ITPKB, GJA1
Column: 41392_2023_1511_MOESM2_ESM.xlsx-E6b_Regulatory_unit_top_genes-Unnamed_1379
Caption: to various clusters using well-established sets of marker genes (Fig. 3c and Supplementary Data **1**)  Supplementary Data 1

Genes (37): LMLN, ZSCAN1, ASTN2, ZNF396, POLR2M, MORN3, ABHD6, CCL20, TMEM9, PODNL1, FST, AMPD2, DGKB, PIK3R1, POU2AF1, PPM1M, ADPRHL1, GUCY2F, CEACAM21, ABCA4, WDR7, FZD8, PEX14, FOXO4, CLCA4, CYP24A1, PABPC1L, PANK1, PKNOX1, ZNF214, MACROD2, ABCA12, MRAP2, SCARF2, POLR2H, ZNF57, CHRNA10
Column: 41392_2023_1511_MOESM2_ESM.xlsx-E6b_Regulatory_unit_top_genes-Unnamed_1380
Caption: to various clusters using well-established sets of marker genes (Fig. 3c and Supplementary Data **1**)  Supplementary Data 1

Genes (41): FPR2, HCCS, PTGER2, ING1, CCDC126, SHLD3, R3HCC1L, TMEM59, VNN2, ZUP1, SARAF, C1D, SELENOT, CATSPERE, TMEM176A, ZNF583, RNLS, CALML5, SNX2, MMADHC, ERGIC2, N4BP2, SLC24A4, MORF4L1, CCNDBP1, ZFAND6, B2M, RFT1, HLA-B, OCIAD1, CLN5, GCA, STAC, SNRNP27, CHMP5, PPARG, AMPD1, ACAT2, TOP6BL, CALM2, SKP1
Column: 41392_2023_1511_MOESM2_ESM.xlsx-E6b_Regulatory_unit_top_genes-Unnamed_1381
Caption: to various clusters using well-established sets of marker genes (Fig. 3c and Supplementary Data **1**)  Supplementary Data 1

Genes (42): OGDH, ANKRD45, PF4V1, KIF24, PUS7L, F13A1, SPAG5, VSIG10L, FAM111B, PES1, RIBC2, PPCDC, PDZK1IP1, CPLANE2, CXXC1, PTGS1, MT1G, EDEM1, SAMD3, FADD, CCDC142, RASSF2, CDK5, S100A8, TMSB15B, TESMIN, NDN, FGF23, BOLA2B, SAG, SIRT5, MANBA, CHRNA6, ZNF224, IQCC, TMEM201, ZP1, CEP295, RAMP1, KDM1A, FAS, NUTF2
Column: 41392_2023_1511_MOESM2_ESM.xlsx-E6b_Regulatory_unit_top_genes-Unnamed_1382
Caption: to various clusters using well-established sets of marker genes (Fig. 3c and Supplementary Data **1**)  Supplementary Data 1

Genes (41): ZNF787, BCAT1, NPRL3, UBAP1, OSMR, USP5, ING5, KLRC1, ZNF784, FAM20A, ADCY6, CA12, ZNF513, ZBTB49, RIOX2, SELENON, GPBP1L1, AQP6, SETD1A, EIF2B2, TERF2, VARS2, FAM131C, GJC1, ZNF865, BMAL1, FOXJ3, TRMU, CD3E, ZKSCAN8, GADD45G, TATDN3, TSR1, TSC22D2, LRRC14, OBSCN, DYM, RCBTB2, HCFC1R1, ETFDH, ACSL5
Column: 41392_2023_1511_MOESM2_ESM.xlsx-E6b_Regulatory_unit_top_genes-Unnamed_1383
Caption: to various clusters using well-established sets of marker genes (Fig. 3c and Supplementary Data **1**)  Supplementary Data 1

Genes (44): CLPTM1, FAM168B, EP400, POM121, PITPNM3, IKBKB, RAB5B, CLUH, CIC, ADCY6, ABHD17A, ADGRA2, PHF8, HCFC1, LRCH3, MORC2, PLAGL2, MEPCE, PTGR3, TEAD3, DAGLA, ATG9A, USP22, ZKSCAN2, UBE2Q1, CDC42BPB, KDM3B, TXLNA, KDM4B, ZNF585B, WDR82, TTC38, TRIM52, C1RL, RNF38, PRRC2B, ZNF507, RCBTB1, NEK9, LRPPRC, ATXN2L, SNX19, DHCR24, NKAPD1
Column: 41392_2023_1511_MOESM2_ESM.xlsx-E6b_Regulatory_unit_top_genes-Unnamed_1384
Caption: to various clusters using well-established sets of marker genes (Fig. 3c and Supplementary Data **1**)  Supplementary Data 1

Genes (41): LILRB2, RNFT2, LFNG, PARP16, SPATA32, IRAK2, CLEC5A, KCNK13, ARHGAP31, SNAI1, R3HDM1, ZNF341, TEDC1, STAT4, PTGES, PLEKHA7, FOXO4, ADAM19, ZFYVE16, KIAA0319, VCAN, AVEN, OXCT1, SAMSN1, E2F5, BTG2, PCDHGA10, IGIP, MICAL2, ETS1, C16orf54, GCLM, DDX51, GLT1D1, CFP, JAKMIP1, ENO2, IL27RA, ADGRE2, IRS1, FAM219A
Column: 41392_2023_1511_MOESM2_ESM.xlsx-E6b_Regulatory_unit_top_genes-Unnamed_1385
Caption: to various clusters using well-established sets of marker genes (Fig. 3c and Supplementary Data **1**)  Supplementary Data 1

Genes (39): GPR37, SDC3, TNFRSF14, GLTPD2, NMT2, RNF43, RGS5, PLCH2, PRPF40B, SPDYE3, MIB1, HS3ST2, CD226, ZFP36L2, BMX, EXOC3L4, ZFTA, ZNF574, RALGAPB, MBOAT1, SLC26A2, ETNK2, ANKRD23, ZNF280B, ALG8, CANT1, ZNF558, NAPB, RPS6KC1, H2AC17, SLC20A1, HERC1, NPAT, EPDR1, TRPV6, OBSL1, AQP6, ZNF284, TRIM26
Column: 41392_2023_1511_MOESM2_ESM.xlsx-E6b_Regulatory_unit_top_genes-Unnamed_1386
Caption: to various clusters using well-established sets of marker genes (Fig. 3c and Supplementary Data **1**)  Supplementary Data 1

Paper: PMC10256976 (part 26 of 42)
